Paper: PMC6953790
Source: Rummagene, which extracts columns of genes from supplementary tables. Genes are given as human symbols even where the study used another organism, and not in the table's order.

Column: pgen.1008558.s012.xls-Human-OFFICIAL_SYMBOL_A
Caption: which interact with BECN1 are enriched for chromosome organization and sister chromatid cohesion proteins (**S2 Table**)  Proteins which interact with BECN1 are enriched for chromosome organization and sister chromatid cohesion genes.BioGrid was used as a resource for protein-protein interactions. GO term enrichment was tested by the GOrilla online tool (cbl-gorilla.cs.technion.ac.il) using all human genes found in BioGrid as a background list.(XLS)  Click here for additional data file
Genes (46): AMBRA1, ATG14, ATG3, BCL2, BCL2L1, BECN1, BTK, CASP3, CDKN2A, CHAF1A, DACT1, DAPK1, DYNC1I1, EXOC2, EXOC4, EXOC8, FRS2, GFI1B, GOPC, HERC5, HSP90AA1, HSPA1A, IRGM, MCL1, MEFV, NEDD4, NLRP2, NLRP5, NRBF2, PIK3C3, PRKN, PYCARD, RNF2, RNF216, RUBCN, S100A8, SHD, TAB2, TAB3, TRAF6, TRIM21, ULK1, UVRAG, WASHC1, XPO1, YES1

Column: pgen.1008558.s012.xls-Human-OFFICIAL_SYMBOL_B
Genes (55): AFG3L2, AMBRA1, ATG14, BCL2, BCL2L1, BECN1, BIRC5, BRCA1, DACT1, DAPK1, DDB1, DYNLL1, DZIP3, EXOC2, EXOC8, GSPT1, HSPA1A, IRGM, ITCH, LSM3, MCL1, MDN1, NEDD4, NGDN, NRBF2, PIK3C3, PIK3CG, PIK3R4, PRKDC, PRKN, PTOV1, RNF216, RUBCN, RUBCNL, S100A8, SEH1L, SLC27A4, SMC1A, SMC3, TAB2, TBC1D7, TCOF1, TNFAIP3, TP53BP2, TRABD, TRAF6, TRIB1, TSC1, UBC, ULK1, USP18, USP33, UVRAG, WASHC1, ZWINT
